Paper: PMC13726614
Source: Rummagene, which extracts columns of genes from supplementary tables. Genes are given as human symbols even where the study used another organism, and not in the table's order.

Column: Supplemental_Data.pdf-2-RNF2
Genes (7): E2F6, ESR1, ESRRB, MAX, MYC, NANOG, POU5F1
